Paper: PMC9120181
Gene lists read by software from the paper's tables and supplementary files (Rummagene). Names were converted to human gene symbols, whatever the organism studied; row order is not kept.

Column: 41598_2022_12380_MOESM1_ESM.docx-0-Monocytes
Genes (6): CD14 TLR1 TLR3 TLR6 TLR8 TLR9

Column: 41598_2022_12380_MOESM1_ESM.docx-2-Cellular_cultures
Genes (7): TLR1 TLR2 TLR3 TLR4 TLR6 TLR8 TLR9
